Paper: PMC7923337
Source: Rummagene, which extracts columns of genes from supplementary tables. Genes are given as human symbols even where the study used another organism, and not in the table's order.

Column: 13046_2021_1879_MOESM1_ESM.docx-0-Gene
Caption: specific regulatory mechanism underlying these effects is still unclear. By silencing WDR3 expression in PANC-**1**  Additional file 1: Fig. S1. YAP1 overexpression reversed the inhibition in the aggressive behavior of pancreatic cancer cells induced by WDR3 silencing in vitro. Fig. S2. WDR3 expression was positively correlated with YAP1 expression in pancreatic cancer patient specimens. Fig. S3. WDR3 silencing enhanced the anti-pancreatic cancer effect of TED-347 treatment in the orthotopic syngeneic model of pancreatic cancer. Fig. S4. LC-MS/MS assay to identify the base peak of IgG IP and WDR3 IP samples. Fig. S5. GATA4 silencing reversed the induction in the aggressive behavior of pancreatic cancer cells induced by WDR3 overexpression in vitro. Table S1. The primer sequences for RT-qPCR. Table S2. The shRNA sequences. Table S3. The primer sequences for ChIP-qPCR
Genes (6): CCN1 CCN2 GAPDH GATA4 WDR3 YAP1
